Source: Rummagene, which extracts columns of genes from supplementary tables. Genes are given as human symbols even where the study used another organism, and not in the table's order.

Genes (5): GPX4 SLC7A11 SLC1A5 TFRC ACSL4
Column: 10238_2026_Article_2044.nxml-Table_1-Target_Gene

Paper: PMC12886264
